Source: Rummagene, which extracts columns of genes from supplementary tables. Genes are given as human symbols even where the study used another organism, and not in the table's order.

Genes (9): ADAMTS8 APOE CDKN1A CHRNA3 CRISPLD2 LIPA LPA MEPE PCSK9
Column: cir-142-1633-s002.xlsx-ST-2-Unnamed_17

Genes (30): ANO10 BTBD2 CDH12 CDYL2 CFAP53 CIT CTIF DHRS7B DNM3 EFEMP2 ENPP1 FBLN5 GPR135 HMGN3 KBTBD11 LAMA4 MTMR2 NOC3L PARP9 PIEZO2 PLAUR PRKD2 PSEN1 SUGCT TLK1 TRPM3 TSPAN18 UBE2O XKR4 ZNF600
Column: cir-142-1633-s002.xlsx-ST-3-Unnamed_15

Genes (14): ADAMTS8 APOE CDKN1A CELSR2 CHRNA3 DAB2IP ERG IL6R LIPA LPA LRP1 MEPE PCSK9 ZPR1
Column: cir-142-1633-s002.xlsx-ST-4-Unnamed_1

Genes (13): ADAMTS8 APOE CDKN1A CHRNA3 CRISPLD2 DAB2IP ERG IL6R LIPA LPA LRP1 MEPE PCSK9
Column: cir-142-1633-s002.xlsx-ST-11-Unnamed_2

Genes (11): ADAMTS8 APOE CDKN1A CRISPLD2 DAB2IP ERG IL6R LIPA LPA LRP1 MEPE
Column: cir-142-1633-s002.xlsx-ST-12-Unnamed_2

Genes (1560): AAR2 AARS1 ABCA10 ABCA13 ABCA4 ABHD17C ABHD18 ABHD5 ABI2 ABL1 ABR ABTB2 ABTB3 ACACA ACO1 ACOXL ACP3 ACSM3 ACSS3 ACTC1 ACTL7B ACTR3B ACYP2 ADAM19 ADAMTS17 ADAMTS18 ADAMTS2 ADAMTS8 ADAMTS9 ADAMTSL1 ADAP1 ADARB2 ADCY1 ADCY5 ADCY8 ADCY9 ADD2 ADGRA1 ADGRA3 ADGRD2 ADGRF1 ADGRG1 ADGRL2 ADGRL3 ADGRV1 AEBP2 AFAP1 AFAP1L2 AFDN AFF3 AGBL1 AGGF1 AGO4 AGXT2 AHCYL1 AIRE AJAP1 AK7 AKAIN1 AKAP13 AKAP6 AKAP7 AKNAD1 ALDH1A2 ALK ALOX12B ALPL ANGPTL4 ANK2 ANKFN1 ANKRD13A ANKRD13C ANKRD30BL ANKRD36 ANKRD44 ANKRD46 ANKRD55 ANKRD65 ANKS1B ANO2 ANO3 ANXA2 AOPEP AP3B2 APBB1 APOE APOL1 APOLD1 ARB2A ARC ARFGEF3 ARHGAP15 ARHGAP21 ARHGAP24 ARHGAP25 ARHGAP26 ARHGAP39 ARHGAP44 ARHGAP5 ARHGEF10 ARHGEF12 ARHGEF28 ARHGEF3 ARHGEF4 ARID3A ARID4A ARL15 ARL3 ARMC2 ARRDC4 ASB18 ASB2 ASCL2 ASGR2 ASIC2 ASIP ASPH ASTN2 ASXL2 ASXL3 ATAD5 ATF2 ATP11A ATP2B2 ATP8A2 ATP8B1 ATP9B ATRN ATRNL1 ATXN1 ATXN2 ATXN7L1 AUTS2 B4GALNT3 B4GALT5 BAALC BANK1 BANP BAZ2B BBS9 BCAS3 BCL2 BDKRB1 BEND7 BEST3 BICRAL BLM BLOC1S1 BLTP2 BMAL2 BMP2K BMPER BMPR1B BNC2 BPIFA1 BPTF BRD3 BSN BTBD2 C11orf91 C19orf81 C1GALT1 C1QTNF2 C2 C20orf141 C4orf50 C6 C6orf58 C6orf89 C8orf44-SGK3 C9orf153 CA10 CAB39L CABCOCO1 CACHD1 CACNA1A CACNA1C CACNA1G CACNA2D1 CACNA2D3 CACNA2D4 CACNB2 CACNG7 CADM1 CADM2 CADPS CALB1 CALD1 CALML5 CALN1 CAMKMT CAMTA1 CAP2 CAPZA2 CAPZB CARD10 CARD14 CARD19 CARF CASP14 CASP8 CASZ1 CBLN2 CCBE1 CCDC102B CCDC148 CCDC149 CCDC158 CCDC171 CCDC27 CCDC57 CCDC69 CCDC9 CCDC91 CCN2 CCND2 CCR1 CCR6 CCSER1 CCSER2 CD101 CD28 CD300LD CD36 CD40 CD44 CDC42BPB CDH10 CDH11 CDH12 CDH13 CDH18 CDH2 CDH23 CDH4 CDH7 CDH8 CDK14 CDKN1A CDRT15L2 CDS1 CDYL2 CECR2 CELA2A CELA3B CELF4 CELSR2 CEMIP2 CEP128 CEP152 CEP192 CERK CERKL CFAP299 CFAP53 CFAP54 CFAP57 CFAP61 CFAP74 CFAP77 CFAP97D1 CFDP1 CGNL1 CHAT CHD2 CHERP CHI3L2 CHL1 CHODL CHPF CHRM3 CHRNA3 CHST11 CHST15 CIT CKAP4 CKM CLCN7 CLDN1 CLEC10A CLEC16A CLEC2B CLIC5 CLIC6 CLIP1 CLMB CLMP CLPSL1 CLSTN2 CLYBL CMIP CMKLR1 CMTM7 CMTM8 CNBD1 CNGB3 CNOT1 CNPY1 CNTN3 CNTN4 CNTN5 CNTN6 CNTNAP2 CNTNAP4 CNTRL COL13A1 COL15A1 COL19A1 COL21A1 COL22A1 COL24A1 COL25A1 COL26A1 COL27A1 COL28A1 COL4A2 COL5A1 COL5A3 COL6A3 COL7A1 COLEC12 CORO6 COTL1 COX10 COX6B1 COX7A2L CPA4 CPB1 CPPED1 CPVL CRACD CREB3L2 CREB5 CREBRF CRISPLD2 CRTAC1 CRYGC CSHL1 CSMD1 CSMD2 CSMD3 CSNK1A1 CSNK1G2 CSNK2A1 CSRNP3 CTC1 CTIF CTNNA2 CTNNA3 CTNND2 CTPS1 CTSL CTTNBP2 CUBN CUL1 CXCL12 CXCL13 CYP19A1 CYP4F11 DAB1 DAB2IP DACH1 DAD1 DARS1 DBX2 DCC DCDC1 DCLK1 DDB1 DDX60L DEAF1 DEFB112 DENND1A DENND1B DENND4A DENND5B DEPTOR DEUP1 DGKB DGKH DHRS7B DISC1 DLC1 DLG2 DLGAP1 DLGAP2 DMGDH DMPK DNAH10 DNAH11 DNAH14 DNAH17 DNAH8 DNAH9 DNAI7 DNAJC25 DNM3 DNMT1 DOCK1 DOCK3 DOCK4 DOCK5 DOK6 DPP10 DPP6 DPPA5 DPT DPYD DRC8 DSCAM DSCAML1 DSP DTNBP1 DUSP15 EAF2 ECH1 EEPD1 EFCAB6 EFEMP2 EFNA5 EFR3A EFR3B EGFL7 EGLN3 EHD3 EIF2B5 EIPR1 ELAPOR2 ELMO1 ELOVL6 ELP3 EMCN EMILIN2 EML1 EMP2 ENC1 ENDOD1 ENPP1 ENPP6 ENTREP1 EP300 EPB41L4B EPDR1 EPG5 EPHA3 EPHA5 EPHB1 EPHB2 EPHX2 EPS15 EPSTI1 ERBB4 ERC1 ERCC6L2 ERG ERICH1 ERMP1 ESR2 ESRRG EVA1A EVC EXOC2 EXOC4 EXOSC7 EXT1 EXTL2 EYA1 EYA2 EYS FABP12 FAHD2B FAM107A FAM107B FAM120A FAM135B FAM13A FAM168A FAM53A FAM53B FAN1 FANCD2 FAR2 FARP1 FARS2 FAS FAT3 FBLN5 FBN2 FBXL13 FBXO10 FCHSD2 FCRL5 FCRL6 FEM1C FER FEZ2 FGD4 FGD5 FGF10 FGF12 FGF14 FHIT FILIP1 FIP1L1 FLI1 FLRT2 FLT3 FLYWCH2 FMN1 FMN2 FMO4 FN1 FNBP4 FNDC3B FOXN3 FOXP1 FOXP2 FPGT-TNNI3K FREM1 FREM2 FREM3 FRK FRMD3 FRMD4A FRMD4B FRMD6 FRY FRYL FSTL4 FSTL5 FUT3 FUT9 GABBR1 GABRA2 GABRB1 GABRB2 GABRB3 GABRG2 GABRG3 GAL3ST1 GALM GALNT10 GALNT13 GALNT18 GALNT2 GALNT8 GALNTL6 GAP43 GARRE1 GAS7 GATA4 GATAD2B GCNT1 GFPT2 GGCT GGT5 GIPC1 GK5 GLDN GLP1R GLRA3 GLRX GLT8D2 GMDS GMNC GNAL GPAT4 GPATCH2 GPC5 GPC6 GPM6A GPR135 GPR158 GPR39 GREB1L GREM1 GRHL2 GRID1 GRID2 GRIK1 GRIN2D GRM4 GRM7 GRM8 GRXCR1 GSAP GSG1L GSTK1 GTF2A1 GTF2E1 GTF2F2 GULP1 GYPC HACD2 HAP1 HCN1 HCN2 HDAC2 HDDC2 HEATR3 HECW1 HES1 HHAT HIPK2 HIVEP2 HIVEP3 HK1 HLA-DRA HMG20A HMGN3 HNF1B HOXA13 HPCAL4 HPSE HPSE2 HS3ST4 HSD17B12 HSF2 HSPA4 HSPA6 HSPB1 HTN3 HTR1D ICA1 ICA1L IDO2 IFT88 IFTAP IGF1R IGF2R IKBKE IL15RA IL17A IL17REL IL4I1 IL5RA IL6R IMPA1 IMPG1 INAVA INF2 INO80 INO80D INPP4B INPP5D INSR INTS2 INVS IPO5 IQCE IQCH IQCJ-SCHIP1 IQCN IQGAP2 IQGAP3 IQSEC1 IRAG1 ITGA2 ITGA9 ITGAE ITGAM ITGAV ITGB6 ITPK1 ITPR1 ITPR2 JAKMIP1 JAKMIP2 JAKMIP3 KAT7 KAZN KBTBD3 KCMF1 KCNA2 KCNAB2 KCNB2 KCNC2 KCND2 KCNH5 KCNIP4 KCNK15 KCNK9 KCNMA1 KCNQ1 KCNQ3 KCNQ5 KCNS3 KCNT2 KCNU1 KCTD14 KDM4B KDM4C KIF16B KIF26B KIF6 KIF9 KIFAP3 KIRREL3 KLF11 KLF12 KLHDC7B KLHL27 KLHL29 KLHL3 KLRG2 KMO KRR1 KRT13 KRT8 KSR2 L1TD1 LAMA1 LAMA4 LAMC3 LAMTOR2 LAPTM4B LARGE1 LBH LBP LDB2 LDHAL6A LDLRAD3 LDLRAD4 LEMD1 LGALS3 LHCGR LHFPL2 LHX6 LIAT1 LILRB1 LIMCH1 LINGO2 LIPA LMTK2 LOX LOXL1 LPA LPAR1 LPIN1 LPP LRAT LRBA LRCH1 LRFN2 LRMDA LRP1 LRP12 LRP1B LRP4 LRP8 LRRC4C LRRC69 LRRC75A LRRC75B LRRC8B LRRFIP1 LRRIQ3 LRRK1 LRRN4 LRRTM4 LSAMP LSP1 LSS LTBP1 LTBR LUZP1 LUZP2 LYN LYRM4 MAB21L1 MACROD2 MAEL MAGI1 MAGI2 MAML3 MAN1A1 MAN2B2 MAP3K20 MAPK10 MAPK8IP3 MAPRE3 MAPT MATN2 MBP MBTPS1 MC1R MCTP1 MCTP2 MDGA2 MED28 MEF2C MEGF11 MEGF6 MEIS2 MEOX2 MEPE MFAP2 MGLL MGMT MGST1 MIA2 MICAL2 MICU3 MISP MKI67 MKRN1 MLYCD MOAP1 MOB3B MPEG1 MPND MPPE1 MPRIP MPST MPZL1 MRC2 MREG MROH5 MRPL21 MRPL37 MRPS17 MRPS22 MRPS5 MSH3 MSI2 MSR1 MSRA MTARC1 MTERF3 MTG1 MTHFD2L MTMR12 MTMR2 MTUS2 MUC13 MUC16 MYEOV MYH7 MYH9 MYL10 MYO10 MYO18B MYO1D MYO5C MYO9B MYOF MYOZ3 MYPN MYRF MYRIP NAALADL2 NALCN NALF1 NAP1L4 NAV1 NAV2 NBEA NCALD NCAM1 NCK2 NCOA3 NDRG1 NDST3 NDUFAF6 NEGR1 NEK10 NEK11 NELL1 NEU4 NEXN NF2 NFIA NFIB NFIC NIBAN1 NIBAN2 NID1 NIPBL NKAIN2 NKAIN3 NKX3-2 NLGN1 NLRP5 NMNAT3 NOC3L NOL10 NOL4 NOS1AP NOTCH1 NPAS2 NPAS3 NPM2 NPSR1 NQO2 NR3C2 NR5A2 NRG3 NRIP1 NRXN1 NRXN3 NSD1 NT5E NTF3 NTM NTN1 NTN4 NTNG1 NUB1 NUBPL NUCB2 NUP188 NUP98 NUSAP1 NXN NXPE1 NYNRIN OBSCN OCA2 ODAD1 ODF1 OLFM1 OLFM4 OPCML OPRM1 OPTN OR13J1 OR2T29 OR2V1 OR5K4 ORAI2 OSBPL3 OSCAR OSER1 OSTM1 OXR1 P2RX5 PACRG PAK5 PALLD PALM2AKAP2 PARD3 PARD3B PARP10 PARP9 PARVB PAX2 PAX3 PBLD PCDH9 PCNX2 PCNX3 PCSK5 PCSK6 PCSK9 PDE10A PDE11A PDE1B PDE1C PDE3A PDE3B PDE4B PDE4D PDE6G PDE8B PDE9A PDGFD PDLIM5 PDSS2 PDZD2 PDZD8 PDZRN3 PELI2 PEX7 PFKP PGD PGM2 PHF2 PHF21B PHLDA1 PHLDA3 PHYHIP PID1 PIEZO2 PIF1 PIK3CA PIP4K2A PIP5K1C PITPNC1 PKD1L3 PKIB PKN2 PLA2G2D PLA2G4F PLA2G5 PLAAT5 PLAGL1 PLAUR PLCB1 PLCG2 PLCH1 PLCXD2 PLD2 PLEKHA4 PLEKHG1 PLG PLPP3 PLPP4 PLXDC2 PLXNA4 PLXNC1 PMM2 PNPT1 POFUT3 POLR2B POLR2M POMZP3 POU2AF1 POU6F2 PPFIBP2 PPIL4 PPIP5K1 PPM1H PPM1L PPP1R12C PPP1R1C PPP1R42 PPP1R9A PPP2R2B PPP2R3C PPP3CA PPP4R4 PRDM16 PRDM6 PREP PREX1 PREX2 PRICKLE1 PRIM2 PRKAG2 PRKAR1B PRKCA PRKCE PRKCH PRKCZ PRKD1 PRKD2 PRKG1 PRKN PRMT8 PROK2 PROM1 PROX1 PRR27 PRR35 PRR4 PRSS23 PSAP PSAT1 PSD3 PSEN1 PSMD8 PSPC1 PTGR3 PTPN13 PTPN14 PTPRD PTPRE PTPRG PTPRM PTPRN2 PTPRT PVALEF PXDC1 PXDNL QDPR QSOX1 RAB11FIP1 RAB27A RAB27B RAB2B RAD51B RADIL RAET1L RALGAPA2 RANBP17 RAPGEF5 RARB RASA3 RASGRF1 RASL10B RAVER2 RBFOX1 RBFOX3 RBL2 RBM28 RBPJ RC3H1 RC3H2 RCL1 RCN3 RCOR1 REEP1 REEP5 REL RELN RERGL RET RFC1 RFC2 RFFL RFTN1 RFX3 RGL1 RGPD4 RGS1 RGS17 RGS3 RGS6 RGS7 RHBDD1 RHBDF2 RHBDL2 RIMS1 RIPK4 RIPOR1 RNASE13 RNASE6 RNF130 RNF145 RNF213 RNF32 RNF34 RNGTT RNH1 RNLS ROBO1 ROBO2 ROR1 RORA RPH3AL RPL27A RPS6KC1 RPSA RRP7A RSPH3 RSPO2 RSRC1 RTCA RTN4RL1 RUFY1 RUNDC3A RUNX1 RXFP1 RXYLT1 RYR2 RYR3 S100B SACK1B SAMD12 SAMD3 SAMD4A SASH1 SBF2 SCAMP5 SCAPER SCARB1 SCMH1 SCN10A SCN3B SDC1 SDC3 SDCBP SDHA SDK1 SDK2 SDR9C7 SEC14L1 SEC22C SEC24C SELE SEMA3A SEMA3E SEMA5A SEMA6C SEMA6D SERBP1 SERGEF SERTAD2 SERTAD3 SF3A2 SFXN3 SGCD SGCG SGCZ SGK1 SGMS1 SGMS2 SGPP2 SGSM2 SH2D4A SH3BGRL2 SH3D19 SH3GL2 SH3PXD2A SH3PXD2B SH3RF3 SH3TC1 SHANK2 SHC3 SHCBP1 SHCBP1L SHISAL2A SHKBP1 SHLD1 SHTN1 SIAH3 SIL1 SIM2 SIPA1L1 SLAMF1 SLC12A8 SLC17A6 SLC20A2 SLC22A16 SLC22A23 SLC24A2 SLC25A18 SLC25A19 SLC25A2 SLC25A21 SLC25A31 SLC25A37 SLC25A41 SLC25A48 SLC26A5 SLC27A2 SLC2A12 SLC2A13 SLC30A8 SLC31A1 SLC35F4 SLC38A4 SLC39A11 SLC40A1 SLC41A2 SLC44A3 SLC44A5 SLC4A8 SLC4A9 SLC5A8 SLC60A1 SLC66A2 SLC66A3 SLC67A2 SLC6A6 SLC7A11 SLC7A2 SLC8A3 SLC9A3 SLC9A8 SLC9A9 SLCO1A2 SLCO2B1 SLCO5A1 SLIT1 SLIT2 SLIT3 SLX9 SMAD3 SMARCAL1 SMOC1 SMTNL2 SMURF1 SMYD1 SMYD3 SNAP91 SNED1 SNRPG SNTB2 SNTG2 SORBS1 SORBS2 SORCS3 SOX13 SPAG16 SPARC SPART SPATA13 SPATA18 SPATA31E1 SPATS2L SPEG SPESP1 SPHKAP SPIDR SPINK13 SPMIP11 SPOCD1 SPON2 SPPL3 SPRED1 SPRED2 SPTB SPTBN1 SPTLC2 SPTLC3 SREBF1 SRGAP3 SRRM4 SRSF12 SRXN1 SSBP3 SSR1 ST18 ST6GAL1 ST8SIA1 ST8SIA6 STAB2 STARD13 STIL STK24 STK25 STK31 STK32B STK32C STK39 STOX2 STPG2 STX7 STX8 STXBP3 SUCLG2 SUGCT SULT1E1 SUMF1 SUMO2 SUSD1 SV2C SYN3 SYNC SYNDIG1 SYNE1 SYNGR2 SYNPR SYT1 TAB1 TACC1 TAF3 TAF4B TAFA5 TAMALIN TBC1D1 TBC1D22A TBC1D22B TBC1D30 TBC1D5 TBC1D9 TBKBP1 TBL1XR1 TBL3 TBX15 TCERG1 TCERG1L TCF15 TCF3 TCF7L1 TCF7L2 TEF TENM2 TENM3 TENM4 TEX14 TGFB3 TGFBR1 TGFBR3 TGFBRAP1 TGM6 THAP12 THAP8 THEM4 THRB THSD4 THSD7A THSD7B TIAL1 TIAM1 TIAM2 TINAG TJP1 TLCD3B TLK1 TLN2 TM6SF2 TMC1 TMCO1 TMEM100 TMEM117 TMEM132C TMEM132D TMEM14A TMEM150C TMEM176B TMEM192 TMEM202 TMEM225B TMEM229B TMEM39A TMEM45B TMOD1 TMPRSS15 TMTC2 TNFAIP8 TNFRSF19 TNFSF12-TNFSF13 TNFSF13B TNIK TNIP2 TNR TNRC6A TNS4 TOP2B TOPBP1 TOX TOX2 TP63 TPD52 TPK1 TRABD2B TRAF3IP3 TRAPPC5 TRAPPC9 TRARG1 TRIM2 TRIM23 TRIM49 TRIM5 TRIM9 TRIO TRMT9B TRPM3 TRPM6 TSHZ2 TSPAN18 TSPAN8 TTC28 TTC38 TTC39C TTC4 TTC7B TTN TTYH3 TUBG2 TUBGCP3 TUBGCP5 TULP3 TUSC3 TXLNB TXNDC16 TXNRD1 TXNRD2 TYW1 UBE2O UCHL5 UMAD1 UMODL1 UNC13C UPK3B URB1 UROC1 UROS USH2A USP25 USP3 USP40 UST VAMP1 VAT1L VAV1 VAV3 VEZT VGLL4 VIT VMP1 VPS13B VSTM2L VSTM4 VTCN1 VTI1A VWA3A VWC2L VWF WDFY2 WDR17 WDR46 WDR64 WDR72 WDR88 WEE2 WIF1 WIPI2 WSCD1 WWOX XKR4 XKR6 XPNPEP1 XXYLT1 YARS2 YWHAZ ZBTB16 ZBTB20 ZBTB35 ZC3H18 ZC3H3 ZC3H7A ZC3HAV1L ZCCHC3 ZDHHC14 ZFAND3 ZFAT ZFHX3 ZFP69B ZFPM2 ZHX3 ZMIZ1 ZMYND11 ZNF169 ZNF189 ZNF222 ZNF263 ZNF277 ZNF33A ZNF346 ZNF365 ZNF385D ZNF407 ZNF423 ZNF438 ZNF460 ZNF490 ZNF491 ZNF496 ZNF497 ZNF512B ZNF516 ZNF521 ZNF532 ZNF534 ZNF536 ZNF683 ZNF728 ZNF766 ZNF80 ZNF804A ZNF813 ZNF83 ZNF875 ZNRF3 ZPLD1 ZPR1 ZSCAN5A
Column: cir-142-1633-s002.xlsx-ST-13-Unnamed_9

Paper: PMC7580856
